Paper: PMC6749094
Gene lists read by software from the paper's tables and supplementary files (Rummagene). Names were converted to human gene symbols, whatever the organism studied; row order is not kept.

Column: LSA-2019-00358_TableS2.xlsx-isoform_exp_changes_xls-gene
Genes (1679): CHN1 RAB40A MMP7 LY6D HMOX1 TESC PKN1 IFITM3 C4orf46 RAD23A DRAM1 MKNK2 MYO5B ARFIP2 INSL4 ALG10B MTFR2 BHLHE40 C1R FGFBP1 PIEZO1 KLF12 TBX3 PTPN3 FBXL17 SWAP70 SERPINE2 SLC35D4 GJB5 PI15 TRIM41 HLA-A TFR2 MPP7 COPS7B SCN1B CACNB2 TUFT1 OLR1 USP31 DOCK1 CYSTM1 DMRTA1 ATF7IP PADI1 TSC22D3 KRT7 GOSR2 NIBAN1 NPTX1 TGFA ATF4 DDT FABP3 BBS12 NPC2 IL1RN FBXO2 ZDHHC13 SYNJ2 AKAP12 DUSP4 DNAAF19 LSM11 PSAT1 PRELID3A CITED4 GCDH STX3 BACE1 CCDC117 EIF4E3 FUT4 CYB5R1 ZBED3 DGAT2 SQLE CDKN2AIP MTUS2 LYN ID2 LDAF1 TEAD1 GLP2R AGRN NAPG PDE3A MAP2K6 REEP1 KRT19 SYNE3 COBL AHRR ZNF280C PBX1 TRIM44 CRYAB PYROXD2 DPH2 PARVB LMNB1 INO80C BLM PARP4 PKDCC PTGFRN HSPA4L SP6 SLC6A8 AACS CCL5 RPTOR FADS1 ALDOC MATN2 DPM3 FAM167B NPTXR MGP CACNG6 VPS18 AUH ZBTB33 SLF1 ATF5 EGFL7 PTPRR HNF4A HSPH1 TM2D1 GANAB C11orf86 CCDC80 SLC6A17 IPO7 STOM TSPAN12 CHORDC1 TIMM44 NUP210 LIFR JPH2 BLZF1 ANKRD2 LPL NLN SLC7A2 GLB1L2 UHMK1 NSMCE4A HLF SHCBP1 ARHGAP19 RRM1 INSYN1 TCF3 ZNF444 CERT1 SLC16A5 SAT1 ARHGAP28 TWIST2 RWDD1 PBX4 ENPEP ANO10 NHERF1 MEOX1 RBAK MYO5C SLITRK5 GALNTL6 PLSCR4 AK1 UBTF PHKA2 SSC4D MAP3K7 MORF4L2 ADAT2 PECAM1 TMEM41B QSOX1 SCFD2 ZC3H4 CYRIB SOX12 ADSS2 DDX55 WFIKKN1 SH3PXD2B BANF1 DHRS7 NPM3 LRRC58 PIM3 SLC25A24 ME1 PHLPP1 STRIP1 SELENOM IFRD1 DTD1 CHPF CAV2 EIF3F RASGEF1A SRSF1 RPAP1 NUDT7 CHST11 HSDL1 LHX2 EFNB2 MEGF9 WIPF1 RELB TSPAN3 BOD1 MYO7B NFYB LATS2 PLEK2 PDCD6 NSF GLUL MTMR6 FAM234A DNAJB9 GYG1 STEAP4 ANXA5 AQP3 TMEM86A CTSE ANP32E TNNC1 HSPA1L SREBF2 LGSN CNOT1 FUT8 NBPF15 POU3F2 RNMT IL20RB MAGED2 FCHO1 LPGAT1 AKAP13 PLLP SLC9A1 ZNF614 CEP170 PTCH1 IGFBP3 MYPN MXRA8 IER5 GPNMB ELOVL3 COG4 HMGN5 IFITM2 MGLL FAAH2 PRMT2IP CCL28 LDOC1 CELF1 FAM222A ABR APLN SNAI2 PSCA TPGS2 CDKN2D TTC39C RALY RETREG1 ANKRD13B NAGK MYBL2 ELOF1 CD9 HSD17B12 GJB3 SETMAR SLC16A9 ARHGAP29 IFNGR1 RAB5B LDLRAD3 RNF144B ABCG2 EAF1 PDE4DIP TMEM132A SORCS2 ISG15 TGFBRAP1 EEFSEC CCDC9 ITGAV PICALM RIMOC1 CCND2 COPS7A ADTRP NQO1 ARPC5 DNAJC5 RAB31 HAUS2 NCAPG2 SRGAP2 STC2 CCN5 THG1L KDM4D SNX30 PARVA SLX4IP HAUS7 ZNF185 ZNF558 PALLD SBSPON GPRC5C CORO2A RAB26 QSER1 YPEL3 HPD EPHB2 TTLL11 GPRC5A LIF DUSP2 KLHL29 PLK2 SLC38A12 SYT15 CRLF1 GABARAPL1 EPS8 DLGAP5 CDKN1A PROX2 RHOG GLCCI1 ACSF2 ADNP2 TMPRSS3 UBL4A LRRN2 PARD6G RFX2 TIMCC ENAH FADS3 HMGN3 ARHGEF16 SERPINE1 TRIB3 ACTL8 LOXL1 MFGE8 DHCR24 YJEFN3 PSMA1 MT2A MEX3B AMMECR1 GUK1 CBX2 TSHZ2 ERI3 SPTLC3 ACSL1 HEG1 FXYD1 NAT10 ARHGAP31 RASA3 TAF1D LIMCH1 SCN8A MLLT6 GNG10 CAMK1G EPHA5 LRRK1 GSN FYCO1 ANKRD27 IL11RA DEF6 COL4A3 DIRAS1 TFDP2 PPM1B MTRR FAS GPR137C MYO9B ZFP36L1 PRR5L LAMA1 PDXDC1 SEC24D NBPF3 MOCS2 EXOC7 ASNS PAPSS2 PRPF19 MARCO ZNF717 APOO SERPINI1 DAPK2 GLCE CKAP5 H2BC5 DCUN1D4 ATG2A TCF25 ARL4D PSPC1 UBQLN4 CHID1 ANKRD36B SCPEP1 AMACR DUT PDK1 OTUD1 SELENBP1 ATP6V0E1 SDC2 SNRNP40 LACTB2 TMEM178B MDM4 SMARCA4 OPTN HAUS8 PHF10 DPP8 JRK ICMT CLN3 HIGD1A ARHGEF3 GABRA1 CLNS1A GAS7 POLR2L VXN BORCS7 PPM1L PSME1 ITGA5 FNDC3B BEND3 PEPD TEX19 DNAH5 CEBPA HYCC1 NHLRC3 NFE2 UGT8 MINAR1 ALDH16A1 PECR SEC13 SDR16C5 TENT5B FZD5 VEGFA FBXO32 CRAT PPP1R13L DNAJB1 TRAM1 NNMT ADAMTS4 H1-0 PRCP UGP2 UBE2H CHRAC1 ZNF391 HP1BP3 CABLES1 SACK1B PPIC PON2 SMTN HS1BP3 LOX AKR1B1 FIBCD1 RANBP1 PHLDB2 TARDBP BARX1 SRD5A3 COPS8 FZD1 TERF1 SLC22A5 FLNB JAK1 RTN4RL1 RCC1 GJC2 RRP7A CT83 ESYT2 HES6 ITFG2 TELO2 CITED2 RRAS2 C3 TAX1BP1 HLA-C TBC1D10A LEMD1 SBF2 WEE1 GAA PLS1 NADSYN1 HOXD9 KLF9 MYBL1 NACAD TLCD2 CDKL1 SUCLG2 COL17A1 AMER1 TIMM10 FBN1 BAG2 MET ZNF460 KRT8 TCF12 INHA PLEKHG2 FAM81A CAMKK2 PPP6R1 STRN ANO7 SEC24A TPBG PTEN MGAT4A KCNAB1 GPR107 RUSF1 RASSF5 AKAP1 TMEM54 HK1 PLPPR2 ARL4C CDIPT SERPING1 ZNF473 MOB3B KRAS KLHL38 BCL6B MAFA PROCR SRSF8 ELL2 ICE1 USO1 FBLN5 FAIM ARLN SLC7A11 DENND3 COL6A1 CEBPD HSPA1A JAK2 CUL4B CCDC71 FAM25A TRAFD1 UPF2 ANKRD33B PHLDA3 HECTD2 FOXF2 FEN1 ACYP1 GM2A DDIAS TPM2 ADM LIMA1 SQSTM1 PCTP LILRB3 UBASH3B ITGA3 PGRMC2 SECTM1 TMEM176B PAQR7 AMDHD1 RMND1 PPL SIX1 B3GNT4 SEMA3F RBM27 FAM241A REXO4 RNFT2 SLC9A5 SLC35F3 DLX3 MAFB YES1 SRSF3 FKBP11 E2F4 IL27RA ARHGAP18 PCGF6 ARL3 CDC42EP4 FERMT1 USB1 L1CAM CPE HHEX MPV17 DUSP1 CPSF7 NDUFAF2 FOXB1 CCDC112 EFNB1 TENT5C SNX18 PAIP2B CRIP1 PLPP3 TACC2 BBS9 ZNF778 CDK7 MSMO1 PHACTR2 WWC3 MBP TRAF3 HCFC1 KCND1 FMNL2 PGBD1 PEAR1 C9orf152 CPM C1S TLN2 ACSL5 ADAM15 PLCH2 JUND KLHL35 TNFRSF11A PIR FTSJ1 PDE7A NPHP1 MXD1 SV2B AIF1L ETS2 ZNF195 EP400 SHISAL1 ZNF708 ZNF700 NLK OLFM2 NEURL1B EFNA2 SMARCD1 TMEM52B ADM2 IKZF5 PALM2AKAP2 TMT1A LYAR NEU1 CEP72 MAEA RIMS3 H2AC13 SLC37A4 EEPD1 P2RY6 ARHGEF37 CD99L2 PROS1 RIOK1 SUCO KATNB1 PTS ALDH3A2 PLEKHA6 CRIM1 GREB1 KLHDC7B TRAPPC3L BCR PGBD5 CTR9 VPS13C NOM1 ZSWIM4 CDA CLDN23 ELFN2 TMTC1 EXOSC10 TGFBR1 ENC1 PLOD2 FAM229B LARP6 PRAG1 TNFAIP3 IL1R1 TUBB6 IL6ST RTN2 ABHD17C FRY CRLF3 TAGLN2 FZD2 MEX3D ABCC4 CWC15 STRADB ZNHIT6 CDKN2B TAOK3 NAALAD2 APLF PDK4 CNFN SNCA PI3 CBR1 SVOPL NRG2 SYNGR3 CSPG4 KRT5 SLAMF7 SLC35C1 CNTLN SDC4 MCF2L SMCHD1 MAFG STK17A HSPA1B ABT1 GLS KLRC2 ALS2 PHIP PNPO SPTSSA CHRM1 OSTM1 MTA2 MAP4K3 SLC22A23 TOB1 ISM1 P3H1 EHMT1 EML1 GADD45A GBF1 DNMBP EXT1 CABLES2 ZCCHC24 PHLDA1 TNFRSF12A DHX33 RPL27A HCN2 SLC37A1 TNS4 ABCC3 HINT3 ARSI USP13 MAML3 CLTB TPMT NDUFS4 MED24 SH3TC2 INHBB ACP6 FJX1 FAM171A2 HAUS6 GAL CAPNS1 SH3BP5 RHOBTB3 CCDC86 RABL3 SOWAHC MPI DACH1 ABCA4 CMKLR2 ZNF350 HAGH PLD1 NUP188 SEC61G NCAM2 ETV5 BRI3BP ZNF703 RHOC POGLUT3 LAPTM4A WNT9A CRB1 HSPB3 PLAG1 DHRS2 MYL6 PLA2G3 SMOC1 FGF2 IQSEC2 ICOSLG SLFN5 NRTN COG6 SLCO3A1 TUBB3 ADARB1 SC5D GXYLT1 DMAC1 STX1B GPD2 DUSP5 PANX2 SMPDL3A FAR1 PI4K2B CLPB WDR36 SYPL2 COX14 SLC30A4 APRT MIX23 ZNF319 PCOLCE ZNF714 RPGR INMT ZCCHC2 VLDLR RNPC3 PPP2R5B OTX1 FMOD GNPNAT1 RAP2A PPCS ARHGAP32 F3 DNMT3A NAGLU CLIC3 TRIM24 CREBL2 TRIM65 GNAZ CTTNBP2NL TXNDC16 INSR WTAP ALDH7A1 PSMC3 CARS1 NBPF9 SSRP1 NTAN1 RAB42 GPC5 IGSF9 NOB1 S100A6 DCP2 GOLM1 DUS3L GPR155 SESN2 PPM1K ATP13A3 TOMM7 RIPK4 SMC2 PALMD GNAO1 RPS27L NAV2 PJA1 SFN SCAMP4 NYAP2 MTURN BACH1 ACTMAP ELK1 SLPI TMEM18 NR4A2 CENPH SLC1A5 TFAP4 MAML1 HDC MAN2A2 CAMK2N1 MBLAC2 SCLT1 PDE2A NTAQ1 MRPL18 CNPY3 AVPR2 PLGRKT FAABTP PLA2G4A MRPS30 IFITM1 EXO1 PTPN9 EMSY SERPINB5 S100A4 CTSB RORC DNMT3L SLC43A3 CYP11A1 SVEP1 PUM3 HPRT1 PDLIM7 STAM2 STAT1 EPAS1 CAMK2G ACER3 HDGFL2 ITPR3 CFAP276 GLDC ZFP91 PTPRF TCP11L1 KCNIP3 PAPPA ZNF480 AHNAK2 PLIN3 ARSB XPOT FBRSL1 ARRB2 LRIF1 POLDIP3 CLDND1 DPF2 LRFN1 PLEKHA8 RIMS1 BRD2 TFCP2 RSAD1 ACO1 PPME1 ECI2 SEC14L4 PSMB9 ETFRF1 RNF19A STEAP3 ANKRD40 NLRX1 MRPL11 TCP10L COL3A1 RRBP1 TRIM35 TBC1D9 VPS54 KRT17 PDZK1IP1 RTN4RL2 HES7 NOP16 ADISSP GSTM4 TRIM62 MME HACD1 CFAP263 BTG2 POR VWA5A SMIM11 ZBTB38 GRINA TCIM ERG TRIP11 VAV1 RHOU EAF2 ALPP KREMEN1 ZDHHC11 CD83 RNF149 ARHGEF2 PRSS8 SACK1A ATOSB DSEL KIF21A AP1S2 PRSS21 OAS1 FGFR4 SDC1 PDIK1L MVP PFKFB2 STARD9 ACSS2 CHRDL2 TRIM25 PROSER3 S100A9 FKBP4 PSPH SFXN3 MED17 EDN1 TSC22D1 BRINP3 USP46 KSR1 INHBE PXMP2 TSKU G2E3 ALPI CCDC34 PHYHD1 TMEM176A MOSPD1 NUP98 UBXN8 CD70 DCP1A NEGR1 DLG3 SENP6 SDC3 SERTAD4 SLC1A1 RMI2 ANKH NRG4 ZBTB8A GPR37 CHST13 TUBB2A PHF2 FGFR1 BRWD3 CCDC90B SDHAF2 KRT80 FIBP DDX60 ATP2B4 KRT18 RSF1 PLEKHG4 MYL9 RHBDD2 THBS3 ARL5B GPSM3 PCK2 PDE10A CEP85 MYO1E LMNA MAPK4 NUDT19 PPIF IRF2BPL GNB4 NOG FGFR3 RFX7 GCNT3 CCDC97 GBE1 PRMT1 MGAT5B KIF1C CRACDL SLC29A2 IQCE KPNB1 ELAPOR1 CSF1R CD24 NICN1 RAB20 GIGYF1 ZNF100 SLC25A22 GRAMD2B EHD2 DGKE RPL22L1 MILR1 ACY1 CMAS ANLN HDAC6 MMRN2 ANXA4 PODXL MVD CYTH1 MR1 PXMP4 IL1RAP PPM1H KIAA1143 ZNF777 PHETA2 TNFRSF21 NDUFB6 ELOVL1 STX11 PHYHIP CDK10 LARGE2 STAC2 SPTBN1 IGF2R CAT PIEZO2 ENTPD2 KCTD13 CEP164 EVA1C USP43 PLPP2 PRPH CORO7 C1QL4 ANXA2 PTPRM RRP1 FAM117B LILRA6 CCDC22 NOL9 ADGRG1 RPIA RUNX1 SFMBT2 ENTREP1 C5AR1 SQOR FOXD2 LASP1NB BBS2 TANGO2 OSMR TGFBI USP3 PDGFA MAP3K9 CREG1 KALRN AK2 SPTY2D1 PRG2 NFIA SCCPDH C1QTNF1 SKP2 SAMHD1 DIDO1 FNBP4 MICA S1PR3 SOHLH2 IFT27 P2RX3 COL5A1 TPP1 ANXA8 NEDD9 DOCK4 FYTTD1 CAPN5 ST6GAL1 RGS2 PLAUR CEP57 NALCN SMPD1 PDCD7 NECTIN3 NFKB2 DUSP22 LMTK2 TANGO6 RIMKLB CAVIN1 C1QL1 ADARB2 JUNB MMD ACTN1 ZNF529 TCEAL9 LGALS3 SYNPO PAPLN CPEB4 SSBP1 DHX34 ANXA1 SPTAN1 GRAMD1B GRN OBSCN JADE3 HABP4 AEBP2 AP3B1 ARAP2 EPHA2 YJU2 ZDHHC2 NDFIP1 CYBRD1 BRD9 TMEM126B SEC31A LMNB2 ITPR1 DGCR6 PDLIM5 ZNF331 SEMA3C PREX1 ALDH3B1 HKDC1 ZNF738 CDKN1C ZNF416 NARS2 KRCC1 MARCKSL1 XRCC2 WDR18 ZBTB12 CDCA7L SERPINF2 PTGES PLEKHA1 MED30 FA2H MEF2D PGRMC1 TMEM165 PITPNC1 SH3BGRL3 ALAD GPR157 PLK4 OSTF1 MARVELD1 ZMYM6 PTK2 IGSF3 LMCD1 COPG1 ZKSCAN3 LGALS1 ATP6V1H DENND1C GJA5 IFT46 ENDOD1 MED11 AFDN ZC3HAV1L VTN YIPF3 CFB CFI STXBP2 RFC3 ZNF697 IGFBP7 ARID5B SGK1 SRF VMA21 PRKCD RCN3 ECEL1 MAPRE3 TMEM258 PLPBP NLRP10 LRP3 SLC35B3 XPO4 TRIP13 PLAGL1 ATP9A CCDC59 HJURP SIPA1L3 IDH2 SLC12A8 ADAMTS12 BICC1 PPIH IGSF8 RPRM SUPV3L1 PURB HPSE ZNF385A PPP1R2 ADGRL1 DHRS11 GDF15 SERAC1 CTSV FSTL3 RCN1 BTG3 ENHO IFIT1 CLMN ABCF2 JUN MBOAT2 SPARC CDK5RAP2 PCYOX1L ARHGAP26 SKAP2 GPT2 RABGEF1 LAMC3 STBD1 GNAT2 RPL12 KIF3C RND3 ATP8B2 FNBP1 KIFAP3 RASA4 MIB1 OTULINL BDNF PEMT SAP30 ADIRF CAV1 RND1 IL6 TGFBR3 CXCR4 NIM1K DFFB PHYH GAS1 RPS6KL1 POLR3K SH3PXD2A B3GALNT2 GNG7 MADD KCTD12 ITLN1 PPP2R2D ZDHHC24 MATK FOLR1 CCL2 SIRPA COPA IRS1 MAN1A1 NCOA7 HERC5 KEAP1 OAT ARFGAP3 UBE3C RAB27B SNRPA1 IL2RB CLIC4 UBE2C TNFSF4 MEIS3 HTRA1 CLSTN3 DEPTOR CLDN1 LIPI B4GALT2 SMCO4 PLAC8 COL16A1 CAVIN2 BIRC3 SLC25A38 SMAD3 FAM76B ZXDB AFAP1L1 GATAD2A MXD4 QTRT1 DNAJB6 HSDL2 TMEM14A OXCT1 ZNF134 CD47 MUC1 ARIH2 CAPG MIDEAS CHP1 CD44 ARHGAP24 MCRIP1 CASP4 ITPR2 PLEKHM2 MDGA2 TRIM29 DYNLT3 PDE6A RALA YPEL5 PAXIP1 ARCN1 EHHADH INSIG2 ELOVL7 BLTP3A S100P EHBP1L1 BCL2L11 PPP1R14B CDH24 WFS1 RHOT1 ARFGEF3 HTRA3 DUSP6 HSP90AA1 CTSZ ZNF462 CPOX SHISA5 ZFYVE1 MEST TRABD2A LIN7C CSTF3 CTH HEBP2 DMAP1 MAL2 IGFBP5 TAF4B IL6R MDFIC LTBP4 TMEM109 SPX MAST4 MYH10 RTL6 POLR3A NPLOC4 FBH1 MORC4 LRIG3 DLG5 ALPG CASTOR2 MPZL2 MCCC1 CCNC SDCBP MMP12 PPP1R3B H2BC12 DTX4 MEX3C FOSL1 FAM86B1 ARL13B KLHL17 ZMAT3 NFAT5 MVK DUSP16 NT5E RNF141 DNAH17 TMEM63C KLRC3 PDIA4 ZNF569 ATG4B TMEM216 NBPF1 ANKRD46 PRKACB GAB1 ABCB1 SLC12A3 DENND2B SLC26A2 SLC6A9 DISP2 DLX1 ZNF274 BCAN CPQ MBNL3 PIP4K2A DNAJC1 ALDH1L2 RASL11A RRAS RNF125 GALE CAND2 PPFIBP1 EFR3B CHAC1 STS MYOF BCAS4 GLO1 MRPL16 SMG6 SLC39A3 UGDH CDH15 ZNF280B ACADM TMEM117 MTLN CD81 RAP1GAP CACNA1H RARG PERP PCDH1 EARS2 ACAD10 CCN1 PDK3 F8 ETNPPL CNST ITM2C SLC41A2 BTBD9 PCDH9 MYNN GIPC3 TRAPPC12 HDHD5 TRIM16 DOCK8 FZD4 BST2 TENT5A CD177 TMEM45A IL18 ARL2 CUL1 ITGA1 CRABP2 MAPK8IP2 ZP3 ARHGAP23 CPA4 ARID3A MINDY3 CTSF VIT BCL3 TAC3 PELO ATAD5 PRKAA2 CARM1 TDRD9 CTIF MPP3 PCGF2 PPARD APLP1 CRIP2 FBLN1 IFIT2 GPSM2 PCNX1 NDC80 PLEKHA5 RTF1 DECR1 RHOD SLC44A2
